Source: Rummagene, which extracts columns of genes from supplementary tables. Genes are given as human symbols even where the study used another organism, and not in the table's order.

Genes (905): A2M, ABCE1, ACOD1, ACTG1, ACTR2, ACTR3, ADAM15, ADAM8, ADAMTS13, ADAR, ADARB1, ADGRB1, AGER, AIF1, AIM2, AKAP8, AKIRIN2, ALPK1, ANG, ANKHD1, ANKRD17, ANXA1, AP1G1, APCS, APOA4, APOBEC3A, APOBEC3B, APOBEC3C, APOBEC3D, APOBEC3F, APOBEC3G, APOBEC3H, APOE, APOL1, APP, APPL1, APPL2, AQP4, ARG1, ARG2, ARHGEF2, ARID5A, ARRB2, ASS1, AXL, B2M, BCL10, BIRC2, BIRC3, BLK, BPI, BPIFA1, BPIFB1, BPIFB3, BST2, BTK, BTRC, C1QA, C1QB, C1QBP, C1QC, C1R, C1RL, C1S, C2, C3, C4A, C4B, C4BPA, C4BPB, C5, C6, C7, C8A, C8B, C8G, C9, CACTIN, CADM1, CALCOCO2, CAMK2A, CAMK2B, CAMK2D, CAMK2G, CAMP, CAPZA1, CAPZA2, CARD11, CARD9, CASP1, CASP4, CCL1, CCL11, CCL13, CCL14, CCL15, CCL16, CCL17, CCL18, CCL19, CCL2, CCL20, CCL21, CCL22, CCL23, CCL24, CCL25, CCL26, CCL3, CCL3L1, CCL3L3, CCL4, CCL5, CCL7, CCL8, CD14, CD160, CD177, CD180, CD1D, CD209, CD226, CD244, CD300E, CD300LB, CD40, CD44, CD46, CD47, CD55, CD58, CD6, CD84, CD96, CDC37, CDC42, CDC42EP2, CDC42EP4, CEACAM1, CEBPG, CFB, CFD, CFH, CFHR5, CFI, CFP, CGAS, CHGA, CHID1, CHUK, CIITA, CITED1, CLDN1, CLEC10A, CLEC12B, CLEC2A, CLEC4A, CLEC4C, CLEC4D, CLEC4E, CLEC4M, CLEC5A, CLEC6A, CLEC7A, CLNK, CLU, CNOT7, CNPY3, COCH, COLEC10, COLEC11, COLEC12, CORO1A, CR1, CR2, CRCP, CREBBP, CRIPTO, CRISP3, CRK, CRP, CRTAM, CSF1, CSF1R, CUL1, CX3CL1, CX3CR1, CXCL16, CYBA, CYBB, CYBC1, CYLD, CYP27B1, DAB2IP, DAPK1, DAPK3, DCST1, DDX1, DDX21, DDX3X, DDX60, DEFA1, DEFA1B, DEFA3, DEFA4, DEFA5, DEFA6, DEFB1, DEFB104A, DEFB104B, DEFB105A, DEFB105B, DEFB106A, DEFB106B, DEFB107A, DEFB107B, DEFB108B, DEFB110, DEFB112, DEFB113, DEFB114, DEFB115, DEFB116, DEFB118, DEFB119, DEFB121, DEFB123, DEFB124, DEFB125, DEFB126, DEFB127, DEFB128, DEFB131A, DEFB131B, DEFB132, DEFB134, DEFB135, DHX36, DHX58, DHX9, DMBT1, DRD2, DTX3L, DUSP10, ECSIT, EDN1, EGR1, EIF2AK2, ELF4, EP300, EPRS1, ERAP1, EREG, EVL, F12, F2RL1, FADD, FAM3A, FASLG, FBXO9, FBXW11, FCER1G, FCGR1A, FCGR2B, FCN1, FCN2, FCN3, FER, FES, FFAR2, FGA, FGB, FGR, FLNB, FPR2, FRK, FYN, G3BP1, G3BP2, GAPDH, GATA3, GBP1, GBP2, GBP3, GBP4, GBP5, GBP6, GBP7, GCH1, GPER1, GRN, GSDMD, GSN, GZMB, GZMM, H2BC10, H2BC11, H2BC12, H2BC12L, H2BC21, H2BC4, H2BC6, H2BC7, H2BC8, HAVCR2, HCK, HERC5, HEXIM1, HFE, HK1, HLA-A, HLA-B, HLA-C, HLA-DPA1, HLA-DPB1, HLA-DQA1, HLA-DQA2, HLA-DQB1, HLA-DQB2, HLA-DRA, HLA-DRB1, HLA-DRB3, HLA-DRB4, HLA-DRB5, HLA-E, HLA-F, HLA-G, HMGB1, HMGB2, HMGB3, HMGB4, HPX, HRAS, HSP90AB1, ICAM1, ICAM2, ICAM3, IFI16, IFI27, IFI30, IFI35, IFI6, IFIH1, IFIT1, IFIT2, IFIT3, IFIT5, IFITM1, IFITM2, IFITM3, IFNA1, IFNA10, IFNA13, IFNA14, IFNA16, IFNA17, IFNA2, IFNA21, IFNA4, IFNA5, IFNA6, IFNA7, IFNA8, IFNAR1, IFNAR2, IFNB1, IFNG, IFNGR1, IFNGR2, IFNK, IFNL1, IFNL2, IFNL3, IFNL4, IFNLR1, IGL, IGLL1, IGLL5, IKBKB, IKBKE, IKBKG, IL12A, IL12B, IL12RB1, IL18, IL18RAP, IL1RAP, IL21, IL23A, IL23R, IL27, IL34, IL36A, IL36B, IL36G, IL36R, IL36RN, IL4, ILRUN, INAVA, INS, IP6K2, IPO7, IRAK1, IRAK3, IRAK4, IRF1, IRF2, IRF3, IRF4, IRF5, IRF6, IRF7, IRF8, IRF9, IRGM, ISG15, ISG20, ITCH, ITGAM, JAK1, JAK2, JAK3, JCHAIN, KIF16B, KIF5B, KIR2DL4, KIR2DS1, KIR2DS2, KIR2DS4, KIR2DS5, KIR3DL1, KIR3DS1, KLRC2, KLRC4-KLRK1, KLRD1, KLRF2, KLRG1, KLRK1, KRAS, KRT1, KRT16, KYNU, LACC1, LAG3, LAMP1, LBP, LCK, LCN2, LEP, LGALS3, LGALS9, LGR4, LILRA2, LILRA4, LILRA5, LILRB1, LOC102724971, LRP8, LSM14A, LTF, LY86, LY9, LY96, LYAR, LYN, LYST, MALT1, MAP3K5, MAP3K7, MAP4K2, MARCO, MASP1, MASP2, MATR3, MAVS, MBL2, MCOLN2, MED1, MEFV, METTL3, MFAP4, MFHAS1, MICA, MID1, MID2, MIF, MMP12, MNDA, MPEG1, MR1, MRC1, MSRB1, MST1R, MT2A, MUC1, MUC12, MUC13, MUC15, MUC16, MUC17, MUC19, MUC2, MUC20, MUC21, MUC3A, MUC4, MUC5AC, MUC5B, MUC6, MUC7, MUCL1, MUL1, MX1, MX2, MYD88, MYO1C, NAIP, NCAM1, NCF1, NCF2, NCR1, NCR2, NCR3, NECTIN2, NFKB1, NLRC3, NLRC4, NLRC5, NLRP1, NLRP10, NLRP2, NLRP2B, NLRP3, NLRP6, NLRP9, NLRX1, NMI, NOD1, NOD2, NONO, NOS2, NR1H2, NR1H3, NR1H4, NRAS, NUB1, OAS1, OAS2, OAS3, OASL, OPTN, OTOP1, OTUD4, OTULIN, PADI4, PAK1, PAK2, PAK3, PARP14, PARP9, PCBP2, PDE12, PDPK1, PGLYRP1, PGLYRP2, PGLYRP3, PGLYRP4, PI3, PIAS1, PIK3CD, PIK3CG, PIK3R6, PJA2, PLA2G1B, PLA2G2F, PLA2G5, PLCG2, PLD4, PLSCR1, PML, POLR3A, POLR3B, POLR3C, POLR3D, POLR3E, POLR3F, POLR3G, POLR3H, POLR3K, PPARG, PPP1R14B, PPP6C, PQBP1, PRDM1, PRDX1, PRKACA, PRKACB, PRKACG, PRKCD, PRKD1, PRKDC, PSMA1, PSMA2, PSMA3, PSMA4, PSMA5, PSMA6, PSMA7, PSMA8, PSMB1, PSMB10, PSMB11, PSMB2, PSMB3, PSMB4, PSMB5, PSMB6, PSMB7, PSMB8, PSMB9, PSMC1, PSMC2, PSMC3, PSMC4, PSMC5, PSMC6, PSMD1, PSMD10, PSMD11, PSMD12, PSMD13, PSMD14, PSMD2, PSMD3, PSMD4, PSMD5, PSMD6, PSMD7, PSMD8, PSMD9, PSME1, PSME2, PSME3, PSME4, PSMF1, PSPC1, PSTPIP1, PTAFR, PTK2, PTK2B, PTK6, PTPN1, PTPN11, PTPN2, PTPN22, PTPN6, PTX3, PVR, PYCARD, PYDC1, PYDC2, PYHIN1, RAB12, RAB20, RAB27A, RAB43, RAB7B, RAET1E, RAET1G, RAF1, RARRES2, RASGRP1, RBM14, REL, RELA, RELB, RIGI, RIOK3, RIPK2, RNASE2, RNASE3, RNASE6, RNASE7, RNASE8, RNASEL, RNASET2, RNF135, RNF166, RNF187, RNF39, RPL13A, RPL39, RPS19, RPS6KA5, RSAD2, S100A12, S100A7, S100A8, S100A9, S100B, SAA1, SAMHD1, SARM1, SDHAF4, SEC14L1, SEC61A1, SERINC3, SERINC5, SERPINB4, SERPINB9, SERPING1, SETD2, SFPQ, SFTPD, SH2D1A, SH2D1B, SHFL, SHMT2, SIGLEC10, SIGLEC14, SIGLEC15, SIGLEC16, SIN3A, SIRPA, SIRPB1, SIRT2, SKP1, SKP2, SLA, SLAMF1, SLAMF6, SLAMF7, SLAMF8, SLC11A1, SLC26A6, SLC30A8, SLPI, SMPDL3B, SNCA, SOCS1, SOCS3, SP100, SPON2, SRC, SRMS, SRPK1, SRPK2, SSC5D, STAR, STAT1, STAT2, STAT5B, STING1, STMP1, STX4, STX8, STXBP1, STXBP2, STXBP3, STXBP4, STYK1, SUMO1, SUSD4, SYK, SYNCRIP, TAB1, TAB2, TAB3, TARM1, TBK1, TBKBP1, TICAM1, TICAM2, TIFA, TIPE2, TIRAP, TKFC, TLR1, TLR10, TLR2, TLR3, TLR4, TLR5, TLR6, TLR7, TLR8, TLR9, TMEM106A, TNFAIP3, TNFRSF14, TNK1, TNK2, TOLLIP, TP53, TRAF3, TRAF6, TRAFD1, TREM1, TREM2, TREML1, TREML2, TREML4, TREX1, TRIL, TRIM10, TRIM11, TRIM13, TRIM14, TRIM15, TRIM17, TRIM21, TRIM22, TRIM23, TRIM25, TRIM26, TRIM27, TRIM28, TRIM29, TRIM31, TRIM32, TRIM34, TRIM35, TRIM38, TRIM39, TRIM4, TRIM40, TRIM43, TRIM43B, TRIM48, TRIM49, TRIM49C, TRIM49D1, TRIM49D2, TRIM5, TRIM51, TRIM56, TRIM58, TRIM59, TRIM6, TRIM60, TRIM61, TRIM62, TRIM64, TRIM64B, TRIM64C, TRIM68, TRIM75, TRIM77, TRIM8, TRIML1, TRIML2, TTC4, TTLL12, TUBB, TUBB4B, TXK, TYK2, TYRO3, TYROBP, UBD, UBE2K, ULBP1, ULBP2, ULBP3, UNC13D, UNC93B1, USP14, USP18, VAMP3, VAMP7, VAV1, VCAM1, VIM, VNN1, VPS26B, VSIG4, WAS, WFDC10A, WFDC10B, WFDC11, WFDC12, WFDC13, WFDC2, WFDC3, WFDC5, WFDC9, WNT5A, WRNIP1, XAF1, XCL1, XCL2, XIAP, XRCC5, XRCC6, YES1, YTHDF2, YTHDF3, ZAP70, ZBP1, ZBTB1, ZC3HAV1, ZCCHC3, ZNF683, ZYX
Column: 41598_2021_96321_MOESM2_ESM.xlsx-GO_INNATE_IMMUNE_RESPONSE-GO_INNATE_IMMUNE_RESPONSE
Caption: PC2, representing 13% of variance, showed compartment-related transcriptional differences (Fig. 1b,c and Supplementary Fig. **S1**)  Supplementary Information 2

Genes (230): ABCB9, ACE, ACTR10, ACTR1A, ACTR1B, AP1B1, AP1G1, AP1M1, AP1M2, AP1S1, AP1S2, AP1S3, AP2A1, AP2A2, AP2B1, AP2M1, AP2S1, AP3B1, AP3D1, ARF1, ATG5, AZGP1, B2M, BCAP31, CALR, CANX, CAPZA1, CAPZA2, CAPZA3, CAPZB, CCL19, CCL21, CCR7, CD1A, CD1B, CD1C, CD1D, CD1E, CD207, CD209, CD36, CD68, CD74, CD8A, CENPE, CHUK, CLEC4A, CLEC4M, CLTA, CLTC, CTSD, CTSE, CTSF, CTSH, CTSL, CTSS, CTSV, CYBA, CYBB, DCTN1, DCTN2, DCTN3, DCTN4, DCTN5, DCTN6, DNM2, DYNC1H1, DYNC1I1, DYNC1I2, DYNC1LI1, DYNC1LI2, DYNLL1, DYNLL2, ERAP1, ERAP2, FCER1G, FCGR1A, FCGR2B, FGL2, HFE, HLA-A, HLA-B, HLA-C, HLA-DMA, HLA-DMB, HLA-DOA, HLA-DOB, HLA-DPA1, HLA-DPB1, HLA-DQA1, HLA-DQA2, HLA-DQB1, HLA-DQB2, HLA-DRA, HLA-DRB1, HLA-DRB3, HLA-DRB4, HLA-DRB5, HLA-E, HLA-F, HLA-G, ICAM1, IDE, IFI30, IKBKB, IKBKG, ITGAV, ITGB5, KIF11, KIF15, KIF18A, KIF22, KIF23, KIF26A, KIF2A, KIF2B, KIF2C, KIF3A, KIF3B, KIF3C, KIF4A, KIF4B, KIF5A, KIFAP3, KLC1, KLC2, LAG3, LGMN, LILRB2, LNPEP, MARCHF1, MARCHF8, MFSD6, MR1, NCF1, NCF2, NCF4, NOD1, NOD2, OSBPL1A, PDIA3, PIKFYVE, PSAP, PSMA1, PSMA2, PSMA3, PSMA4, PSMA5, PSMA6, PSMA7, PSMA8, PSMB1, PSMB10, PSMB11, PSMB2, PSMB3, PSMB4, PSMB5, PSMB6, PSMB7, PSMB8, PSMB9, PSMC1, PSMC2, PSMC3, PSMC4, PSMC5, PSMC6, PSMD1, PSMD10, PSMD11, PSMD12, PSMD13, PSMD14, PSMD2, PSMD3, PSMD4, PSMD5, PSMD6, PSMD7, PSMD8, PSMD9, PSME1, PSME2, PSME3, PSME4, PSMF1, PYCARD, RAB10, RAB27A, RAB32, RAB33A, RAB34, RAB35, RAB3B, RAB3C, RAB4A, RAB5B, RAB6A, RAB7A, RAB8B, RACGAP1, RELB, RFTN1, RILP, SAR1B, SEC13, SEC22B, SEC23A, SEC24A, SEC24B, SEC24C, SEC24D, SEC31A, SH3GL2, SLC11A1, SNAP23, SPTBN2, TAP1, TAP2, TAPBP, TAPBPL, THBS1, TRAF6, TREM2, TREX1, VAMP3, VAMP8, WAS, YTHDF1
Column: 41598_2021_96321_MOESM2_ESM.xlsx-GO_ANTIGEN_PROCESSING_AND_PRESE-GO_ANTIGEN_PROCESSING_AND_PRESENTATION
Caption: PC2, representing 13% of variance, showed compartment-related transcriptional differences (Fig. 1b,c and Supplementary Fig. **S1**)  Supplementary Information 2

Genes (61): ABL1, ADA, AKT1, BAK1, BAX, BCL10, BCL2, BCL2L11, CACNA1F, CASP3, CCNB2, CD74, CORO1A, DNAJA3, DOCK10, DOCK11, FADD, FAS, FOXN1, FOXP3, GAPT, GPAM, GPR174, HIF1A, IL2, IL2RA, JAK3, LAT, LGALS9, LMO1, LYN, MEF2C, MIF, NCKAP1L, P2RX7, PKN1, PMAIP1, PPP2R3C, PPP3CB, RAG1, RC3H1, RC3H2, RIPK3, SIT1, SKIL, SLC39A3, SLC40A1, SLC46A2, SOS1, SPNS2, SPTA1, STAT5B, TCIRG1, TNFAIP3, TNFRSF13B, TNFRSF13C, TNFRSF17, TNFSF13B, TNFSF14, TSC22D3, ZC3H8
Column: 41598_2021_96321_MOESM2_ESM.xlsx-GO_LYMPHOCYTE_HOMEOSTASIS-GO_LYMPHOCYTE_HOMEOSTASIS
Caption: PC2, representing 13% of variance, showed compartment-related transcriptional differences (Fig. 1b,c and Supplementary Fig. **S1**)  Supplementary Information 2

Genes (1793): A2M, ABCA1, ABCA7, ABL1, ABL2, ABR, ABRA, ACKR3, ACTN3, ACTN4, ADA, ADAM8, ADAM9, ADCYAP1, ADCYAP1R1, ADGRG1, ADGRG3, ADGRV1, ADIPOQ, ADIPOR1, ADORA1, ADORA2B, ADRA1A, ADRA1B, ADRA1D, ADRA2A, ADRA2B, ADRA2C, ADRB2, ADRB3, AGER, AGO1, AGO3, AGT, AIDA, AIP, AJUBA, AKAP1, AKAP12, AKAP13, AKAP5, AKAP6, AKAP7, AKIP1, AKR1C2, AKR1C3, AKT1, AKT1S1, ALK, ALKAL1, ALKAL2, ALOX12B, ALOX15, ALPK1, ALS2, AMBP, AMOT, ANGPT1, ANKRD1, ANKRD17, ANKRD2, ANKRD54, ANKRD6, APELA, APIP, APLNR, APLP1, APOA1, APOC3, APOE, APOL3, APP, AR, ARAF, ARAP1, ARAP2, ARAP3, AREG, ARF6, ARFGAP1, ARFGEF1, ARFGEF2, ARFGEF3, ARHGAP1, ARHGAP10, ARHGAP11A, ARHGAP11B, ARHGAP12, ARHGAP15, ARHGAP17, ARHGAP18, ARHGAP19, ARHGAP20, ARHGAP21, ARHGAP22, ARHGAP23, ARHGAP24, ARHGAP25, ARHGAP26, ARHGAP28, ARHGAP29, ARHGAP30, ARHGAP31, ARHGAP32, ARHGAP33, ARHGAP35, ARHGAP36, ARHGAP39, ARHGAP4, ARHGAP40, ARHGAP42, ARHGAP44, ARHGAP45, ARHGAP5, ARHGAP6, ARHGAP8, ARHGAP9, ARHGDIA, ARHGDIB, ARHGDIG, ARHGEF1, ARHGEF10, ARHGEF11, ARHGEF12, ARHGEF16, ARHGEF17, ARHGEF18, ARHGEF19, ARHGEF2, ARHGEF25, ARHGEF26, ARHGEF28, ARHGEF3, ARHGEF4, ARHGEF5, ARHGEF6, ARHGEF7, ARHGEF9, ARL6IP5, ARRB1, ARRB2, ARRDC3, ASH1L, ATAD5, ATF3, ATM, ATP2B4, ATP2C1, ATP6AP1, ATP6AP2, ATR, ATRIP, AURKA, AURKB, AUTS2, AVPI1, AVPR1B, AXIN1, AXL, BAD, BAG4, BAG5, BANK1, BANP, BARD1, BAX, BBC3, BCAP31, BCAR3, BCL10, BCL2, BCL2L1, BCL2L10, BCL2L11, BCL2L12, BCL2L2, BCL3, BCL6, BCLAF1, BCR, BDKRB2, BECN1, BID, BIRC2, BIRC3, BIRC7, BLM, BMAL1, BMF, BMP2, BMP4, BMP7, BMPER, BOK, BOP1, BRAF, BRCA1, BRD4, BRD7, BRIP1, BRPF1, BST1, BST2, BTC, BTN2A2, BTRC, C10orf71, C18orf32, C1QBP, C1QL4, C1QTNF1, C1QTNF12, C1QTNF3, C1QTNF4, C5, C5AR1, C5AR2, C9orf72, CACTIN, CADM4, CALCR, CALM1, CALM2, CALM3, CALR, CAMK2D, CAMK2N1, CAMTA1, CANT1, CAPN3, CARD10, CARD11, CARD14, CARD16, CARD19, CARD8, CARD9, CARTPT, CASP1, CASP10, CASP8, CASQ2, CASR, CASTOR1, CASTOR2, CAT, CAV1, CAV2, CAV3, CAVIN3, CAVIN4, CBL, CBLC, CC2D1A, CCAR2, CCDC125, CCDC22, CCL1, CCL11, CCL13, CCL14, CCL15, CCL16, CCL17, CCL18, CCL19, CCL2, CCL20, CCL21, CCL22, CCL23, CCL24, CCL25, CCL26, CCL3, CCL3L1, CCL3L3, CCL4, CCL5, CCL7, CCL8, CCN1, CCN2, CCN3, CCR1, CCR7, CD14, CD19, CD22, CD24, CD27, CD28, CD2AP, CD300A, CD36, CD3E, CD4, CD40, CD40LG, CD44, CD74, CD80, CD81, CD86, CDC34, CDC42, CDC42SE1, CDC42SE2, CDH13, CDH2, CDK1, CDK10, CDK12, CDK2, CDK5, CDK5R1, CDK5RAP3, CDKN2D, CDON, CEACAM1, CEP55, CFLAR, CGAS, CGNL1, CHD3, CHD4, CHD5, CHEK1, CHEK2, CHERP, CHI3L1, CHN1, CHN2, CHP1, CHP2, CHRNA10, CHRNA7, CHRNA9, CHUK, CIB1, CLEC16A, CLEC6A, CLIC2, CLU, CMKLR1, CNKSR3, COL3A1, COPS5, COPS8, CPNE1, CREB3, CREB3L1, CRH, CRIPTO, CRK, CRKL, CRNN, CRTC3, CRYBA1, CSF1, CSF1R, CSF3, CSK, CSNK2A1, CSNK2A2, CSNK2B, CSPG4, CTH, CTNNB1, CUL3, CX3CL1, CX3CR1, CXCL12, CXCL17, CXCR4, CXXC5, CYLD, CYRIB, CYTH1, CYTH2, CYTH3, CYTH4, DAB2IP, DACT1, DAG1, DAPK2, DAXX, DBNL, DCN, DDIAS, DDIT3, DDIT4, DDRGK1, DDT, DDX1, DDX21, DDX3X, DDX5, DDX60, DEFB114, DENND1A, DENND2B, DENND3, DENND4A, DENND4B, DENND4C, DEPDC1B, DEPDC5, DEPDC7, DEPTOR, DGKD, DGKG, DGKI, DGKQ, DHX33, DHX36, DHX58, DIPK2A, DKK1, DLC1, DLG1, DLG5, DMD, DNA2, DNAJA1, DNAJC27, DNM1L, DNM2, DOK5, DRD2, DRD3, DRD4, DSTYK, DTNBP1, DUSP1, DUSP10, DUSP14, DUSP15, DUSP16, DUSP18, DUSP19, DUSP2, DUSP21, DUSP22, DUSP26, DUSP3, DUSP4, DUSP5, DUSP6, DUSP7, DUSP8, DUSP9, DVL2, DVL3, DYNLT1, DYRK1A, DYRK2, DYRK3, ECM1, ECT2, EDA, EDA2R, EDAR, EDARADD, EDN1, EDN3, EEF1D, EEF1E1, EFHB, EFNA1, EGF, EGFR, EHMT1, EHMT2, EIF2AK2, EIF2AK3, EIF3A, ELANE, ELL3, EMC10, EMILIN1, ENG, ENO1, ENTPD5, EP300, EPGN, EPHA2, EPHA4, EPHA7, EPHA8, EPHB1, EPHB2, EPM2A, EPO, EPOR, EPS8, EPS8L1, EPS8L2, EPS8L3, ERBB2, ERBB3, ERBB4, ERBIN, ERCC6, EREG, ERN1, ERN2, ERP29, ERRFI1, ESR1, EXO1, EZH2, EZR, F10, F11R, F2, F2R, F2RL1, F2RL2, F2RL3, F3, F7, FADD, FAM110C, FAM13A, FAM13B, FAS, FASLG, FBH1, FBLN1, FBP1, FBXL2, FBXO8, FBXO9, FBXW11, FBXW7, FCGR2B, FCRL3, FFAR4, FGA, FGB, FGD1, FGD2, FGD3, FGD4, FGF1, FGF10, FGF16, FGF17, FGF18, FGF19, FGF2, FGF20, FGF21, FGF22, FGF23, FGF3, FGF4, FGF5, FGF6, FGF7, FGF8, FGF9, FGFR1, FGFR2, FGFR3, FGFR4, FGG, FGR, FHL2, FIGNL1, FIS1, FKBP1A, FKBP1B, FKTN, FLCN, FLNA, FLOT1, FLT1, FLT3, FLT4, FN1, FNIP1, FOXM1, FOXO1, FPR1, FPR2, FRMD1, FRMD7, FRS2, FSHR, FYN, FZD10, FZD4, FZD5, FZD7, FZD8, GAB1, GADD45A, GADD45B, GADD45G, GAREM1, GARNL3, GAS6, GATA3, GATA4, GBA1, GBF1, GBP1, GCG, GCNT2, GDF15, GDF6, GDI1, GDI2, GFRAL, GH1, GHR, GHRL, GIP, GIPR, GJA1, GLIPR2, GMIP, GNA12, GNA13, GNAI1, GNAI2, GNG3, GOLPH3, GOLT1B, GPAT3, GPATCH3, GPBAR1, GPD1L, GPER1, GPHRA, GPNMB, GPR137, GPR137B, GPR137C, GPR143, GPR17, GPR174, GPR18, GPR183, GPR20, GPR35, GPR37, GPR37L1, GPR4, GPR55, GPR61, GPR62, GPR65, GPRC5B, GPS1, GPS2, GPX1, GRB2, GREM1, GRIK2, GRINA, GRM1, GRM2, GRM4, GSDME, GSK3A, GSK3B, GSTM2, GSTO1, GSTP1, GUCY1A1, GUCY1A2, HACD3, HAND2, HAP1, HAVCR2, HAX1, HBEGF, HCLS1, HCRTR1, HCST, HDAC1, HDAC2, HDAC3, HDAC7, HEG1, HERPUD1, HEXIM1, HGF, HGS, HIC1, HIF1A, HINT1, HIP1, HIPK1, HIPK2, HIPK3, HIPK4, HLA-DRB1, HLA-G, HMGB1, HMGCR, HMOX1, HNRNPK, HOMER2, HOMER3, HPSE, HRAS, HRC, HRH4, HSP90AA1, HSP90AB1, HSPA1A, HSPA1B, HSPB1, HTR2A, HTR2B, HTR2C, HTR6, HTRA2, HTT, HUS1, HYAL2, HYOU1, IAPP, ICAM1, ICOS, ID1, IER3, IFIT5, IGBP1, IGF1, IGF1R, IGF2, IGFBP3, IGFBP4, IGFBP5, IGFBP6, IKBKB, IKBKE, IKBKG, IL11, IL12B, IL18, IL18R1, IL1B, IL20RA, IL23A, IL26, IL34, IL6, ILK, INAVA, ING2, ING5, INPP5B, INPP5E, INPP5F, INPP5K, INS, INSR, IQCJ-SCHIP1, IQGAP1, IQGAP3, IQSEC1, IQSEC2, IQSEC3, IRAK1, IRAK2, IRAK3, IRAK4, IRF3, IRS1, IRS2, ITCH, ITFG2, ITGA1, ITGA3, ITGB1, ITGB1BP1, ITPKB, ITPR1, ITSN1, IVNS1ABP, JAK2, JCAD, JMJD8, JMY, JPH1, JPH2, JPH3, JPH4, JSRP1, JUN, KALRN, KANK1, KANK2, KARS1, KAT5, KAT6A, KCTD10, KCTD13, KDM1A, KDR, KICS2, KIDINS220, KIF14, KISS1, KIT, KITLG, KL, KLB, KLF4, KLHDC10, KLHL22, KLHL31, KMT5A, KPTN, KRAS, KSR1, L3MBTL1, LACRT, LAMTOR1, LAMTOR2, LAMTOR3, LAMTOR4, LAMTOR5, LARS1, LAX1, LBH, LCK, LEMD2, LEMD3, LEP, LGALS1, LGALS9, LIF, LILRA5, LIMD1, LIME1, LIMS1, LIN28A, LITAF, LMCD1, LMO3, LPAR1, LPAR3, LPAR4, LPAR6, LRP1, LRP2, LRRC19, LRRC59, LRRD1, LRRK1, LRRK2, LTBR, LTF, LURAP1, LURAP1L, LYN, LZTR1, MADD, MAGEA3, MAGED1, MAGI2, MAGI3, MALT1, MAP2K1, MAP2K2, MAP2K3, MAP2K4, MAP2K5, MAP2K6, MAP2K7, MAP3K1, MAP3K10, MAP3K11, MAP3K12, MAP3K13, MAP3K14, MAP3K15, MAP3K2, MAP3K20, MAP3K21, MAP3K3, MAP3K4, MAP3K5, MAP3K6, MAP3K7, MAP3K8, MAP3K9, MAP4K1, MAP4K2, MAP4K3, MAP4K4, MAP4K5, MAPK1, MAPK10, MAPK11, MAPK14, MAPK3, MAPK7, MAPK8IP1, MAPK8IP2, MAPK8IP3, MAPKAP1, MAPKAPK2, MAPKAPK3, MAPKAPK5, MAPKBP1, MAPRE2, MAPT, MARCHF7, MARCO, MARK3, MARVELD3, MAVS, MAZ, MBD3, MBIP, MC1R, MCF2, MCF2L, MCL1, MDFIC, MDM2, MDM4, MEAF6, MECOM, MEIS3, MEN1, MET, MFHAS1, MFN2, MGRN1, MIB2, MID1, MID2, MIER1, MIF, MINAR1, MINK1, MIOS, MISO1, MLKL, MLST8, MMD2, MMP8, MMP9, MOB3B, MOS, MRAP, MRAP2, MRE11, MST1R, MSTN, MSX1, MT3, MTA2, MTDH, MTM1, MTNR1B, MTOR, MTURN, MUC1, MUC20, MUL1, MYADM, MYC, MYD88, MYDGF, MYO5A, MYO9A, MYO9B, MYOC, MYORG, MYOZ1, MYOZ2, NACC2, NBN, NBR1, NCF1, NCK1, NCK2, NCOR1, NDFIP1, NDFIP2, NDRG2, NDRG4, NDST1, NDUFA13, NDUFS3, NECAB2, NEDD4, NEK10, NEK6, NEK8, NELFE, NENF, NET1, NEUROD2, NF1, NF2, NFAT5, NFE2L2, NFKBIA, NFKBID, NGEF, NGF, NHERF1, NHERF4, NKX3-1, NLGN1, NLRC3, NLRP12, NLRP3, NLRP6, NLRX1, NME5, NMNAT1, NOC2L, NOD1, NOD2, NODAL, NOL3, NONO, NOP2, NOP53, NOS1, NOS1AP, NOTCH1, NOTCH2, NOX1, NOX4, NPFFR2, NPLOC4, NPNT, NPPA, NPPC, NPR1, NPR2, NPRL2, NPRL3, NPTN, NPY2R, NPY5R, NQO2, NR1D1, NR1H4, NR3C2, NRG1, NRG2, NRG4, NRK, NRP1, NTF3, NTRK1, NTRK2, NTRK3, NUAK1, NUP62, NUPR1, OBSCN, OCRL, OGT, OPA1, OPHN1, OPRL1, OPRM1, OPTN, OR2AT4, OR51E2, OSBPL8, OSM, OTUD3, OTUD7A, OTUD7B, P2RX2, P2RX3, P2RX4, P2RX5, P2RX7, P2RY1, P2RY10, P2RY12, P2RY6, P2RY8, P4HB, PAFAH1B1, PAGE4, PAK1, PAK1IP1, PAK3, PAQR3, PARK7, PARL, PARP1, PBK, PDCD10, PDCD4, PDCD6, PDE10A, PDE11A, PDE2A, PDE3A, PDE3B, PDE4A, PDE4D, PDE5A, PDE6G, PDE6H, PDE8A, PDGFA, PDGFB, PDGFC, PDGFD, PDGFRA, PDGFRB, PDK2, PDPK1, PDX1, PEA15, PEBP1, PELI1, PELI2, PER1, PEX5L, PHB1, PHB2, PHF20, PHLDA3, PHLPP1, PHLPP2, PIAS4, PIDD1, PIH1D1, PIK3AP1, PIK3CA, PIK3CB, PIK3CD, PIK3CG, PIK3IP1, PIK3R1, PIK3R2, PIK3R5, PIK3R6, PIM2, PIN1, PINK1, PIP4K2A, PIP4K2B, PIP4K2C, PIP4P1, PIP5K1A, PIP5K1B, PIP5K1C, PJA2, PKD2, PKHD1, PKN1, PLA2G1B, PLA2G2A, PLA2G5, PLA2G6, PLA2R1, PLAGL2, PLAUR, PLCB1, PLCE1, PLEK, PLEKHA1, PLEKHF1, PLEKHG2, PLEKHG5, PLK2, PLK3, PLN, PLXNB1, PMAIP1, PML, POU4F1, POU4F2, PPARD, PPEF2, PPIF, PPM1A, PPM1B, PPM1N, PPP1R13B, PPP1R13L, PPP1R16B, PPP2CA, PPP2CB, PPP2R1A, PPP2R5B, PPP2R5C, PPP5C, PRAG1, PRDM11, PRDM15, PRDX1, PRDX2, PREX1, PRKAA1, PRKAA2, PRKAB1, PRKAB2, PRKACA, PRKAG1, PRKAG2, PRKAG3, PRKAR1A, PRKAR1B, PRKAR2A, PRKAR2B, PRKCA, PRKCB, PRKCD, PRKCE, PRKCZ, PRKD1, PRKD2, PRKN, PRKRA, PRMT1, PRMT5, PRMT6, PRNP, PROK1, PROK2, PRR5, PRR5L, PRXL2C, PSAP, PSCA, PSD, PSD2, PSD3, PSD4, PSEN1, PSMD10, PTBP1, PTEN, PTGS2, PTK2, PTK2B, PTP4A3, PTPMT1, PTPN1, PTPN11, PTPN13, PTPN2, PTPN22, PTPN6, PTPRC, PTPRJ, PTPRR, PTTG1IP, PUM1, PUM2, PYCARD, PYDC2, PYHIN1, QARS1, RABL3, RAC1, RAC2, RAC3, RACGAP1, RACK1, RAD1, RAD17, RAD50, RAD9A, RAD9B, RAF1, RALBP1, RALGAPA1, RALGAPA2, RALGAPB, RALGPS1, RALGPS2, RAMP3, RANBP9, RAP1A, RAP1B, RAP1GAP, RAP1GAP2, RAP2A, RAPGEF1, RAPGEF2, RASA1, RASA2, RASA3, RASA4, RASA4B, RASAL1, RASAL3, RASD2, RASGEF1A, RASGRF1, RASGRF2, RASGRP1, RASGRP4, RASIP1, RASSF2, RB1CC1, RBBP4, RBBP7, RBBP8, RBCK1, RC3H1, RC3H2, RCAN1, RCAN2, RCAN3, RCN3, RDX, REL, RELA, RELL1, RELL2, RELN, REN, RET, RFC2, RFC3, RFC4, RFC5, RFFL, RGL2, RGN, RGS14, RGS2, RGS3, RGS4, RHEB, RHNO1, RHOA, RHOB, RHOBTB1, RHOBTB2, RHOC, RHOD, RHOF, RHOG, RHOH, RHOJ, RHOQ, RHOT1, RHOT2, RHOU, RHOV, RICTOR, RINT1, RIOK3, RIPK1, RIPK2, RIPK3, RIPOR2, RIT2, RMI1, RMI2, RNF125, RNF13, RNF149, RNF152, RNF157, RNF183, RNF31, RNF34, RNF41, ROBO1, ROCK1, ROCK2, ROR1, ROR2, RORA, ROS1, RPA1, RPA2, RPA3, RPF2, RPL11, RPL23, RPL26, RPL5, RPS27A, RPS3, RPS6KA6, RPS7, RPTOR, RRAGA, RRAGB, RRAGC, RRAGD, RRAS, RRM2B, RRN3, RRS1, RTKN2, RTN4, RTN4R, RUNDC3A, RXFP2, RYK, S100A12, S100A13, S100A4, S100A7, S100A8, S100A9, S100B, S1PR2, SAA1, SACK1D, SAMTOR, SASH1, SBK2, SCAI, SCHIP1, SCIMP, SCT, SCTR, SDCBP, SEC13, SEC14L1, SECTM1, SEH1L, SELENOK, SELENON, SELENOS, SELP, SEMA3A, SEMA4C, SEMA4D, SEMA5A, SEMA6A, SEMA7A, SEPTIN4, SERINC3, SERPINA12, SERPINB3, SERPINE2, SERPINF2, SESN1, SESN2, SESN3, SETD9, SEZ6, SEZ6L, SFPQ, SFRP1, SFRP2, SFRP5, SGMS1, SGSM3, SH2B3, SH3BP1, SH3BP4, SH3RF1, SH3RF2, SH3RF3, SHARPIN, SHC1, SHC2, SHISA5, SHOC2, SIAH1, SIK3, SIPA1, SIPA1L1, SIPA1L2, SIPA1L3, SIRPA, SIRT1, SIRT3, SKIL, SLA2, SLAMF1, SLC20A1, SLC30A10, SLC35B2, SLC38A9, SLC44A2, SLC46A2, SLC8A2, SLC9A1, SLIT2, SMAD4, SMCR8, SMPD1, SMYD2, SNAI1, SNAI2, SOD1, SOD2, SORBS3, SORL1, SOS1, SOS2, SOX11, SOX2, SOX9, SPAAR, SPAG9, SPATC1L, SPHK1, SPHK2, SPINK1, SPPL3, SPRED1, SPRED2, SPRED3, SPRY1, SPRY2, SPRY3, SPRY4, SQSTM1, SRC, SRGAP1, SRGAP2, SRGAP3, SRI, SSRP1, SSTR4, SSX2IP, STAMBP, STARD13, STARD8, STAT1, STIMATE, STK11, STK25, STK3, STK38, STK39, STK40, STMN1, STMN3, STOX1, STYX, STYXL1, SUMO4, SUPT16H, SYDE1, SYDE2, SYK, SYNGAP1, SYNJ2BP, SYNPO2L, SYVN1, SZT2, TAB1, TAB2, TAB3, TAF1, TAF10, TAF11, TAF12, TAF13, TAF15, TAF1L, TAF2, TAF3, TAF4, TAF4B, TAF5, TAF6, TAF7, TAF9, TAF9B, TAGAP, TANK, TAOK1, TAOK2, TAOK3, TBC1D10C, TBC1D7, TBCK, TBK1, TBP, TBX1, TCF7L2, TCIM, TCP11, TEK, TELO2, TENM1, TERF2IP, TF, TFG, TFRC, TGFA, TGFB1, TGFB2, TGFB3, TGFBR1, TGM2, THBS1, THEM4, THPO, TIAM1, TIAM2, TICAM1, TICAM2, TIFA, TIMP2, TIMP3, TIPE1, TIPE3, TIRAP, TKFC, TLE1, TLR2, TLR3, TLR4, TLR6, TLR7, TLR9, TMBIM4, TMBIM6, TMED4, TMEM100, TMEM101, TMEM106A, TMEM127, TMEM161A, TMEM9B, TMSB4X, TNF, TNFAIP1, TNFAIP3, TNFRSF10A, TNFRSF10B, TNFRSF11A, TNFRSF19, TNFRSF1A, TNFSF10, TNFSF11, TNFSF14, TNFSF15, TNIK, TNIP1, TNIP2, TNIP3, TNK1, TOP3A, TOPBP1, TP53, TP53BP2, TP53INP1, TP53RK, TP63, TP73, TPD52L1, TPT1, TPTE, TPTE2, TPX2, TRADD, TRAF1, TRAF2, TRAF3, TRAF3IP2, TRAF4, TRAF5, TRAF6, TRAF7, TRAP1, TRAT1, TRDN, TREM2, TRIAP1, TRIB1, TRIB2, TRIB3, TRIM13, TRIM14, TRIM15, TRIM21, TRIM22, TRIM24, TRIM25, TRIM27, TRIM32, TRIM34, TRIM38, TRIM39, TRIM40, TRIM44, TRIM5, TRIM52, TRIM59, TRIM6, TRIM62, TRIM67, TRIM68, TRIM8, TRIML1, TRIML2, TRIO, TRIP10, TRIP6, TRPV4, TSC1, TSC2, TSG101, TSPAN6, TSPYL5, TTC5, TTI1, TWIST1, TXN, TXNDC12, UACA, UBA52, UBB, UBC, UBD, UBE2B, UBE2I, UBE2N, UBE2V1, UBE3A, UBQLN1, UBR1, UBR2, UCHL1, UCN, UFD1, UFL1, ULK4, UNC5B, UNC5CL, URI1, USP10, USP15, USP17L2, USP47, VANGL2, VAPA, VAV1, VAV2, VAV3, VDAC2, VEGFA, VGLL4, VNN1, VRK2, VRK3, WDR24, WDR54, WDR59, WDR83, WFS1, WHR1, WLS, WNK2, WNT11, WNT16, WNT5A, WNT7A, WNT7B, WRN, WTIP, WWC1, WWC2, WWC3, XBP1, XCL1, XCL2, XDH, XIAP, YBX3, YJU2, YWHAZ, ZAP70, ZC3H12A, ZCCHC3, ZDHHC13, ZDHHC17, ZEB2, ZFAND6, ZFP91, ZMPSTE24, ZMYND11, ZNF385A, ZNF622, ZNF675
Column: 41598_2021_96321_MOESM2_ESM.xlsx-GO_REGULATION_OF_INTRACELLULAR-GO_REGULATION_OF_INTRACELLULAR_SIGNAL_TRANSDUCTION
Caption: PC2, representing 13% of variance, showed compartment-related transcriptional differences (Fig. 1b,c and Supplementary Fig. **S1**)  Supplementary Information 2

Paper: PMC8371140 (part 3 of 3)
